Gene lists read by software from the paper's tables and supplementary files (Rummagene). Names were converted to human gene symbols, whatever the organism studied; row order is not kept.

Genes (22): ANXA5, GART, PPA1, PDXDC1, MX1, LACTB2, HSP90AB1, KIF11, LCP1, HSPA4L, UROD, GLRX3, HARS1, MAPRE1, TATDN1, VPS35, EEF1G, EFHD2, UCHL1, APRT, OCA2, TBCB
Column: 41398_2019_Article_461.nxml--Candidate_marker
Caption: and GART showed reproducibly significant associations in both the 4- and 6-marker models (Table **3**)  Prediction accuracy of 4- and 6-marker modelsOR4-marker modelMX1GLRX3URODGART6-marker modelMAPRE1TBCB

Genes (6): GLRX3, TBCB, MAPRE1, MX1, UROD, GART
Column: 41398_2019_Article_461.nxml--Variable

Paper: PMC6476876
